Paper: PMC8345685
Source: Rummagene, which extracts columns of genes from supplementary tables. Genes are given as human symbols even where the study used another organism, and not in the table's order.

Column: cancers-13-03878.nxml--Cancer_Stem_Cell_Marker
Caption: In this part we will summarize widely used CSC markers in HNSCC studies (**Table 2**)  Common Cancer Stem Cell Markers in Oropharyngeal Cancer *ALDH1A1CD44BMI1OCT4SOX2CD133
Genes (6): POU5F1, ALDH1A1, CD44, SOX2, BMI1, PROM1
